Paper: PMC5372523
Gene lists read by software from the paper's tables and supplementary files (Rummagene). Names were converted to human gene symbols, whatever the organism studied; row order is not kept.

Column: ijms-18-00507.nxml--miR-23b_EOC-Related_Targets
Caption: overexpression of NGF. miR-23b has several validated targets, some of which are shown in **Table 1**  miR-23b validated targets from miRWalk 2.0SRCSOS1SOD1PTEN-
Genes (5): CAP1, HMGB2, RB1, VCAM1, ZEB1
